Paper: PMC11628860 (part 1 of 2)
Source: Rummagene, which extracts columns of genes from supplementary tables. Genes are given as human symbols even where the study used another organism, and not in the table's order.

Column: BLOOD_BLD-2024-024281-mmc1.xlsx-A3SS-geneSymbol
Genes (429): CIB1 TRMT44 NSMAF INTS11 XRCC3 CARD8 FBXW9 SH3BP2 PHF20L1 SRSF5 WDR26 NCOA3 FCSK STRADA CLINT1 UNC45A HDAC7 CASC3 TOM1 QKI RPS6KB2 DHPS UPF3A PATL2 DDX19A PKD2 ZDHHC16 TACC3 TRMT11 HNRNPC TNPO1 CNOT3 ARRDC1 FAM111A HARS2 MPPE1 RSRC2 RPS6KA3 ZNF692 ALG9 BOLA2-SMG1P6 DMTF1 SIPA1L1 UNC93B1 FXYD5 DUS3L ATG16L2 FMR1 NDUFAF5 CARS1 EIF3B ITFG2 ENY2 PDLIM7 NSFL1C RPP21 BTN3A1 CTPS1 TBC1D17 ST6GALNAC4 COPS8 RPL22L1 DPY19L3 PGAP2 ZGPAT TFIP11 OGFOD2 KRIT1 DTNBP1 INTS13 HPS4 CD40 POU2F2 MIEF1 UBE2D3 POMZP3 KSR1 CAPRIN2 DNAJC17 KCTD10 L3MBTL1 ITGA5 LRCH4 MCCC2 GNLY DPM1 CATSPER2 TIMM8A ZNF195 MAN2A2 RPL23 NSD2 LRRC14 ATG9A TIMM17B WSB1 CHORDC1 FLT3LG CCDC24 TMC6 DDX39A TSC1 CC2D1B INO80C L3MBTL3 GGCX CYLD IFT140 SECISBP2 CHD4 CCDC90B CHFR SPG7 HSH2D DCLRE1C PMM2 NICN1 ATP11A DERL1 PSMD2 DLD CTNNB1 PCGF6 GPATCH4 RNH1 RANGAP1 CASP9 TBL2 LETMD1 YPEL5 PDHB RRP7A ETAA1 CMTM7 APPL2 PILRB DDX41 BMAL1 PRKCB SNX5 MTMR3 RNASEH2B ZBED11 U2AF1L4 PTBP2 YWHAB AHDC1 COPS3 BTN2A1 SRSF11 PFKL BSDC1 SLC37A3 TIAL1 EHMT1 PCID2 TMEM268 PUM1 REXO1 MPV17 CTNND1 PATZ1 PPP1R3E APOL3 PPIP5K1 MYL6 RPL13A ZNF548 CIITA IMPDH1 PITRM1 TMX2 HNRNPH1 CCDC66 LYPLA2 PNKP SDF4 TSEN15 KIF22 ERCC3 CCDC88A MSI2 UBE3A PFDN5 PPP1R9B IST1 ZNF561 MOV10 IP6K2 PNPLA7 MTFP1 ZNF83 MIGA2 TEFM RNF44 VPS54 GLYR1 CRYZL1 NPRL2 XPNPEP1 BRD9 CAMTA2 NAXD FHOD1 MFSD8 DDX3X CKLF-CMTM1 SNAP23 THOC2 DNAJC10 BRD2 TBC1D25 ATF2 EME1 PIGT RBM42 NUP62 CARS2 CLN5 RASGRP1 ISG20 BBS2 RBM33 ADAM17 TSLIG1 CPNE1 UBR5 PPP6R3 ZNF160 CORO1B ATP6V0B CNIH4 CD22 TCF20 DMAP1 UROD RPS6KA5 EMC9 NR1H2 CYP2R1 KANSL3 PCBP2 RNF216 ERVK3-1 DGKA AP5Z1 ZNF124 TNPO2 MTRF1L RABGGTA TAFA2 RNF181 ZNF655 LRWD1 OSBPL9 RBM39 PAAF1 MPND ABCF3 RPS9 DDIT3 CPSF4 TRNT1 RBM5 KIF20B SRRT UFSP2 BPHL ST3GAL5 PHTF1 MBD1 CEP70 HERC4 LILRB1 MTFR1L SLC25A39 CLK3 MED24 ZNF333 WDR91 CLK4 RTCA GMEB1 NCKAP1L PTOV1 REXO2 KLC4 CCDC82 CPEB4 ZNF467 ABCD4 AKAP8L ZBTB17 ZNF433 NAP1L4 HMG20B LYPLAL1 REPS1 ARFGAP2 ZMYND8 ACOT8 NUP107 SIRT2 SNRPN PFAS NAGK TRIM26 RBM6 MGRN1 DCAF11 RINT1 IRF1 WBP1 SH3TC1 MED19 C12orf42 CENPO TCF7 SLC43A3 ANKRD13D PAM16 CELF2 PRMT7 RIPOR2 AKAP7 TAF1D C1orf162 MKRN1 RAP1B HBP1 STRN4 TOM1L2 EIF2B5 LBR DDX39B MPDU1 ANKRD44 OSGEP YPEL1 NPC1 PXN SH3YL1 CDK10 ASDURF RACK1 MORF4L2 COMMD3 RANBP3 SQSTM1 CSTPP1 ANKRD11 LMBRD1 TRA2A GCC2 STARD9 TTC31 SERF2 SMARCA4 SMYD5 HDDC3 GCSAM SUPT20H TMEM134 ILK BAP1 CYB561D1 DPH5 DDX55 SLC35A2 LAIR1 FAM135A PABIR2 TMEM116 ZNF169 NOC2L CNPY4 YAF2 SLC38A9 HCFC1 EIF5A TOR1AIP1 GPAT2 ANKS3 SMPD4 MINK1 UNC50 INPPL1 COMT GORASP1 VEZT PARVG CNTROB FYRD1 PFKFB2 UGCG NCOR1 BCOR PTPN6 THBS3 METTL26 KLC2 REX1BD SFI1 MED6 FUBP1 OFD1 WDR83 GPS1 ACSL4 SMYD2 ERGIC3 OPA1 IDH3A PROCA1 SREK1 EFNA1 CCDC138 BRD1 SLC33A1 EXOC7 RNF10 RNASET2 SCARB2 FCF1 SURF4 CBX3 CYB5R1 GSS SENP2

Column: BLOOD_BLD-2024-024281-mmc1.xlsx-A5SS-geneSymbol
Genes (395): MYL6 IRF3 TXNDC17 AUTS2 RNASEK RPL7A UBE2J2 TMEM33 STK16 ARIH2 GGA1 SCN3A PAIP1 HAUS4 MRPS11 SH3BP1 FPGS GBP3 MRPL11 ABHD3 SLC35A2 ZZEF1 TIA1 RFNG CELF2 KCNAB2 ZNF862 NPRL2 TUBGCP4 NCBP3 AKTIP TMEM134 DENND5A STK11IP ITFG2 VPS52 RPS6KB2 SLC39A11 ST6GALNAC6 TMEM230 ZNF382 RDH13 ZNF383 PPP2R2A BLTP1 CLK4 PLPP5 TRMT10B NARF ZNF740 NPEPPS COA1 HUWE1 AP4M1 NCOR1 SNRPN POMT1 C1orf162 BAZ2B GON4L DIS3L2 NCDN RAD52 TRIM69 EWSR1 TRAPPC4 OCIAD1 ZNF195 ROCK2 CPEB3 ZNF266 REPS1 NEIL2 ZNF418 ATG16L1 SEC23B CHMP1A EOGT ZMYND8 HLA-A NCOR2 LIN54 PIGH RSRC2 FES SURF2 PTPN4 IL2RG YDJC WIPI2 PDCD6 WHR1 MZF1 GSKIP SLC33A1 NCF1 RREB1 PRKAG1 CEP170 ZXDC TCF7 UBE2V1 UBQLN1 MCM4 CNTROB PPIF TRIM24 USP37 TMEM208 YPEL5 POP5 PUM1 HAUS1 ZBED11 RB1CC1 SNAPC5 GOLGB1 ATG4D NOL8 CPNE1 GUK1 MADD TFEB AKR1B1 ZNF552 TARBP2 CLMN OGFOD2 CS SAMD9L MYB STRADA TRAPPC14 NOP56 RPL13A PPP4C SPAG8 NIT1 DGLUCY CUL2 SMARCA4 RPL30 LETM2 TMEM258 CLCN6 CHD1L NECAP1 FBXO3 APEX1 CASP8 RABGGTB SMARCB1 SCAP UBE2I TOP3B KCTD18 PPP4R3A TNRC6C RWDD3 CCDC136 PTCH1 CCDC7 UQCRH PPP6R3 IVD TCF3 CYRIB ZNF561 ATXN2L SSBP1 USP8 FAM149B1 PMPCB BPTF ABHD17A HADH PLK4 UMPS PIK3R6 PSMA7 GMPPA LIG1 PSTK ZNF606 TMEM150A CMTR1 HM13 RAD51AP1 CALM2 ALG13 ARL16 CNOT1 BZW1 GET1 SLFN11 DCTN2 SNX17 ZSCAN26 AFTPH ZGPAT FBXW5 ZNF135 LAIR1 CERS5 DIMT1 EXOSC10 RNF145 RCC1 ERAP2 MAP3K12 SRSF1 HP1BP3 FAAP100 VPS29 GCDH CLK3 CNOT8 RNF123 PLSCR3 THOC2 ZC3H11A TADA2A WDR90 FXYD5 ITPRID2 SUCLG1 NTAN1 MIER1 PSMC3IP DMAC2L ZNF493 COQ6 CEP295 CDK11A PPFIA1 DNAJC19 ZNHIT1 TXNDC9 PABPC4 ATOSA NLRC5 TTC31 USP5 PHPT1 RPL15 HELZ KMT2C CLSTN1 TRAF4 SREBF1 PIGT PRP4K SGCE TFRC GSTZ1 ZDHHC4 RPUSD4 KCNAB3 ABCG1 SETD2 ALMS1 ERAL1 MIB2 C6orf136 NDUFV1 NELFCD TSPAN4 NNT BDH2 SMC4 FBXO44 ZNF621 JADE2 FNTA TBC1D7 NGLY1 RALGAPA1 NSD3 CYBC1 PACRGL MYO19 PSMD11 SMG7 ALG11 MRRF TMBIM6 TBC1D10C NDUFS8 PILRB NT5C NADSYN1 SKP1 KIF22 FCF1 TMEM245 ABCD4 PIH1D1 RANBP3 NUP98 PPIH OSGEP STAT2 PASK POLR3H SLU7 ENSA DDX51 CBFB YY1AP1 EHMT1 TTC19 TXNRD1 UFM1 UPP1 DDX19A RETSAT DHDDS RPS25 ARMH3 CDK16 SNX25 DYNC2I1 BTN2A2 RNPEP CPSF7 SLC9A6 INPP5K MIGA2 ZCWPW1 DXO ELMO2 NABP1 ASCC2 ILKAP FUZ ZFPL1 TSC1 DNAJC17 CTNND1 TMBIM4 BIRC6 ZIK1 ATP6AP1 BOLA2-SMG1P6 PFKM CIAO3 HEXA ZNF302 MRPL38 ZNF649 CD99L2 PTPRE PAXBP1 ACAD9 BBS1 R3HDM1 KAT6B TMEM156 CHD4 CHTF18 RAD51C ZNF160 NT5C2 SDHC MRPL55 ELMOD3 RAP1B CIZ1 ACAA2 CHCHD7 GLOD4 NOLC1 PCID2 RAB3IP MFF GMPR2 UNKL CTC1 MYD88 CFAP410 SLC12A7 PARP14 HSD17B12 TSTD2 TM2D3 AGER PPIE ARMC10 IL1B IP6K2 FBXW2 GSAP DEPDC5 POLR1C P4HTM

Column: BLOOD_BLD-2024-024281-mmc1.xlsx-RI-geneSymbol
Genes (840): RASGRP4 VIM GORASP1 BRD2 IMPDH2 ZNF317 HMBS USP11 CCDC24 CCNDBP1 PRP4K PTBP1 INVS PHB2 BTBD3 SKIC2 HMGN1 ARFRP1 REV1 PHF12 RALGAPA1 RTTN ZFPL1 AEBP1 HLA-DMA COG2 MAT2A CERS2 NSMAF OAZ1 NCAPG2 GTF3C1 ATAT1 DCXR TSPAN31 HDAC3 EIF4A2 NOTCH4 ALKBH2 CARD8 IDI1 MIF4GD RAD54L2 ZNF655 CREBZF HLA-C PIH1D1 ZSCAN25 ADAM10 COQ6 SNX17 INTS6L ATPAF2 GSAP L3MBTL1 FZR1 RPL23 PSMD2 TMEM94 SAMHD1 ARHGEF18 MKNK2 MAGOHB TBCE SNRPA1 COQ10A PHIP MAP3K12 STK16 YBX3 CLN3 RGP1 ANKS3 ARAP1 BAX RBMX COMMD3 RPS9 NME4 CCNL2 CTSA TMEM41B ZGPAT DDX5 DXO ACAD11 NAA25 HNRNPU PICK1 MPIG6B ANKRD54 RPL27 SCLY ARMC10 CREB3 PHKG2 MTHFR GMIP FMO5 ADAM8 HTT CARS1 MLXIP EFTUD2 CASP1 FUS CCDC88A SRA1 CAMKK1 DENND4C MAN2C1 IRF5 HADH PSME2 NMRAL1 RELA FCSK MSL3 ABHD16A ATXN7L2 UBL5 SGK1 SREK1 ECI2 TUBGCP4 MTX1 FBXO9 WBP1 ZNF789 CYB5D1 ILKAP TMEM150A PTGES2 TMEM234 NIT1 LIN37 MYD88 BRAF BRAT1 RPGR C6orf136 DNMT1 NPEPPS PSMC3IP GAK MYO9B PNISR DERL3 OTUD5 SLC27A1 CDCA7 LRRC41 ATRIP VPS28 BMAL1 NOSIP PLK2 NONO RPS6KL1 CTSW SGCE SYVN1 METTL23 U2AF1L4 E4F1 THADA DHRS1 HECTD3 THAP7 SCYL1 RAB11FIP1 KCNAB2 ADARB1 TPP2 LAMP1 CIITA RMC1 SH3TC1 WDR70 NR2C2 ZFAND2B LRCH4 BDH2 KIZ RBM8A NDUFS2 PELP1 TPP1 STARD9 IDH3B PMM2 INTS11 PRRT3 RAB24 CASP2 UQCRQ YIPF3 RAB3IP RNH1 USP34 IL2RG RPP21 NFKB2 ZNF383 ZCCHC8 RANBP1 DCAF13 MAF1 CLK3 KHDC4 MRNIP PINK1 NRBP2 PDXDC1 SETD6 FXR1 BCS1L CTNNB1 BAP1 DCTN2 SAFB ZFYVE26 ENO2 METTL5 DSN1 WDR97 CEP95 ATF4 GPS2 SAMD8 EGFL8 RIPOR1 HSF1 UNC119 YIF1A OXA1L OCEL1 HMG20B SZT2 TTC19 FAM76B HDAC1 EIF3B MED23 NOP16 ANKZF1 NEMF SLC12A4 IRF7 FANCI P2RX4 AKNA NUDT22 SMARCB1 DDIT3 AIF1 GMPR2 FAM50A VPS13D NCF4 EXOSC9 EML3 NUBP2 HNRNPH3 PDCD2L EIF1 LILRB1 HDAC10 PCNX2 MGAT4B PLK3 CARD9 DHRS4L2 NUP85 TTC31 CRTC2 SLC5A6 MYO15B SNAP23 MANBA CHTOP ATXN2L STX4 LIG3 ERCC3 HLA-DOB NIP7 CDCA3 SMARCD3 METTL17 SPRYD3 IFT122 MLX REPS1 AP3D1 RLIG1 PPME1 TMEM120A RNPEPL1 DHX38 ORC2 TAF1D XPOT TCF7 ADAR CXorf38 ABTB1 RPS6KB2 XPNPEP1 PLD2 RFNG RRP12 NPRL2 DENND1C RAD23A GPS1 ZNF276 CIRBP ILF2 PCYT2 FAM219B PIGT ARID5A PLSCR1 SMARCC2 CCAR2 UCK1 TSLIG2 WDR55 HLA-F HNRNPH1 MIB2 STRADA PARN ANKHD1-EIF4EBP3 CHCHD7 ARGLU1 IFFO1 ACADVL C8orf58 POLR1C DDX3X EIF5 ABCG1 EFCAB12 DALRD3 SSR2 UQCRC1 IFT43 NDUFS3 PSMD4 WDR19 CD55 ITGA5 DRG2 BBS1 CNBP ARL8A IMP4 CD22 SCML4 PABPC1 ACY1 SYCP3 NAGK CSNK1G2 MOV10 PDHB MICU2 PPP2R1B MMS22L NECAP1 WDR73 VPS13B ABHD14A-ACY1 ANKRD13D ZNF7 TMEM147 ABHD17A MATR3 TMEM80 SHFL RPAIN CARD19 USP20 DPM2 BLTP2 GLS2 ECM1 RMND5B POP5 C1orf35 EXOC3 METTL2B OGFOD2 USE1 PAQR6 BICD2 P3H1 ZNG1F IFRD2 ARL16 PSMA1 AKR1B1 GADD45B NUP160 RSRC2 KAT6B YWHAB CLK4 LEMD2 CHD8 PISD REC8 TUBGCP6 TOX4 PPM1M DYNC1H1 CCNK ELAC2 DPH1 SLC33A1 STING1 ISYNA1 TEFM WDR83 DDX39A TSPYL2 ZSWIM8 HSPE1 CNTROB TNFRSF14 DENND6B EDC4 MAPK7 SNRPE VMA12 ACAA1 BCKDHA SNX22 MPDU1 SFT2D1 DYNLL1 MRRF NLRC5 COPA PRR14 UBXN4 UNC50 TRPT1 SULF2 PFDN5 IDH3A MAP7D1 MPPE1 ABCF3 LIMD2 SMYD2 MAP3K14 USP21 NID2 RNF123 PDE1B MAP4K2 WDR11 CRELD1 PDZD11 CDK11A ADAM17 LSM7 PAF1 CFAP410 MAMDC4 NUP62 CD19 CSNK1D PQBP1 ECH1 TCF4 FLOT1 CDCA5 EIF4G2 TAP1 TRNAU1AP WDR74 TRPV1 PIGA SLC75A1 CTC1 FTSJ3 ZNF232 CARS2 AAMP DHRS12 TRA2A CERS4 ARRDC1 MRPS18A OTUB1 KLHDC2 PLCD1 USP14 TMEM116 LIME1 PPP1R12C CELF2 SLC7A6OS AP5Z1 CTPS1 KLRK1 ZMYM5 HAGHL ADA CC2D1B DNAJB12 LUC7L PRC1 GLYCTK TOP3B GCDH LRRC57 OXSM DDX55 COP1 POLR2G RCHY1 ZSWIM7 HGS SPG7 UNC45A ZNF446 THUMPD1 KAT8 MPV17 LONP1 PPP1R35 DPAGT1 DPH7 TAMM41 DNAJC2 RPRD1A GCA ATG4D SCARB1 HPS4 RAPGEF3 TCF25 PCSK7 HLA-A USP16 RUSC1 DGKA UBQLN1 ECSIT MCOLN1 MED25 KMT5C HERPUD2 PABIR3 NDUFA10 TMEM208 SRSF7 CFAP119 INO80E NUDT5 EWSR1 NGDN ZDHHC13 CCDC157 ACAD8 C2CD2L HELZ2 NME3 MACF1 PRKAG2 ULK2 FLII ZYX MYH11 ATR GBP3 PSMC5 CFAP20 GGA3 NELFCD L3MBTL2 FAN1 MAPKBP1 NGLY1 EZH2 TCEA2 ARHGDIA CLK1 FBXO7 TMX2 QTRT1 TIAL1 SH2D3A SRSF1 JTB AKAP8L PTGR2 RPS24 LILRB2 PPP4C DDX46 ORMDL1 RBM6 IKBKB ATG16L1 NEIL2 ZNF598 ZNF160 DUSP28 GON4L CORO1A ZFC3H1 METTL3 ATG4B ZBED11 CHD4 POMZP3 NARF MRPS22 EIF2B4 PHPT1 LYPLA2 SREBF1 RAD52 MFF TSPAN32 SLC22A5 IPO4 GGNBP2 BSDC1 CTU2 ATG9A STXBP2 SNRNP48 KANSL2 VCP SLC25A3 ERLIN1 CDC37 SLC66A1 ZBTB17 DDX19A GRK2 GPATCH4 HOOK2 CHMP2A ARHGAP9 TRIM69 AP1G2 OCIAD2 ZNF226 HIRIP3 BAZ2A COMMD7 NCF1 USP15 UBXN6 MEI1 PPIL2 MED17 WHR1 ZC3H14 RAB15 DNHD1 SOD2 SMTN BHLHE40 BEST1 TAB3 RENBP NNT IRAG2 MFN1 ACAD9 MED8 MAEA NIT2 GNPTG DDX47 FAHD2A POLM MYO1G GALE PRRC2A ACTR10 TIMM10B STK11 SELENOM RPS16 DDX41 COL9A2 CRBN ELMOD3 CAPN2 THOC1 EXOSC8 TXNRD2 ASAH1 SCARB2 MDP1 SLX4 HYOU1 SETDB1 TJP2 RIN3 CEP131 SRSF5 JMJD7-PLA2G4B RPP30 CNOT3 STARD3NL RHBDF2 ZNF154 RPS6KB1 TEPSIN ACTR1B AFTPH PSMD12 RMP64 LRRC46 TSC1 CPSF7 TATDN1 G6PC3 TIMM17B GNL3 RRP8 FCRL3 FTSJ1 DKC1 NARS1 NDUFAF7 NUP54 RPL13A ZNF653 EGLN2 PNKP PIP4P1 EIF4A1 THOC6 ADD1 RELB DNAJB2 UHMK1 MTG1 DGCR8 TAF9B C9orf72 CIAO1 TMED9 ZWINT SUN2 TRAPPC6B KPNA5 NDUFS7 CYB5R1 LCK NECAB3 FCGRT TCOF1 PSMB10 RBM5 EIF2B5 P4HTM POLR2J3 ITPRID2 SFI1 MIIP JMJD8 CLMN QKI MUS81 POMT1 PNP BBS2 PSMC4 PITPNM1 MRPL20 CDC23 B4GALT3 DARS2 EMD NELFE DYNC1I2 CEP170 NOL11 IZUMO4 MCRS1 DDX51 TRIM22 SLC44A2 PGAP2 NPC1 IFT140 GTPBP4 SAT2 PCK2 METTL25B LSR ANAPC5 CD46 NUP88 SMPD4 CANT1 STAT2 NR1H3 EMG1 WDR24 LPCAT4 AMDHD2 TRABD WDR46 ZNF10 DDX24 SMARCE1 ERLIN2 PTCH1 ILK DDB2 UBXN1 CCDC78 TM7SF2 CCDC82 SYTL3 KLHDC4 RIOK1 SPAG5 SORBS3 PI4KA PHF1 ILF3 PSMB4 BECN1 TPCN1 ABCD4

Column: BLOOD_BLD-2024-024281-mmc1.xlsx-SE-geneSymbol
Genes (2378): AREG EFR3A STK17B ZNF266 USP47 YY1AP1 GAPVD1 FBXW7 RARA DPEP2 BRAF GMPR2 HBP1 REPIN1 AGO3 GALNT11 POLR1B SZRD1 KDM4B CCNQ PCNP SMU1 UBR3 PIK3C2B RHOT1 TDP1 NIN SECISBP2L TPGS2 RBM42 CAPNS1 RIMKLB CPT1B GALK2 PEX1 ERCC6L2 TAF1A DPH5 C2CD5 MED15 PREP TRAPPC12 KLF2 SETX PIGO USP21 GNE C5orf34 KLF7 BRD9 DCAF6 DIS3 QRSL1 TANK PSMA6 EHMT2 SAXO6 IBTK CEP164 FXR1 CCDC82 PAFAH2 ZNF680 URB1 STK4 NCAPG2 ZFAND5 VPS4B TCF3 NUDT17 TGIF2 TNPO1 SURF6 NEIL2 CRBN ZNF671 FLOT1 RPS6KB2 ABI1 DGKA INTS13 ANKRD12 POLE2 UBE2V1 CEBPZOS EIF3E SIRT2 MED13 NAGK DOCK7 R3HDM1 ZSCAN30 WDR33 MTR ZBTB40 RTCA UBE2Q2 SETD5 FOXN2 KLC4 CD47 ALAS1 BRD1 NSUN4 SRSF4 RRP12 PRR14 ABR HNRNPC RNF7 ABHD17A STK16 WDR12 GBA2 SKA2 SUPT20H GRAMD1A TMPO SLF1 ZNF638 MTCP1 PMF1 POLL MIOS ARF3 TNRC6A NUP42 ZC3H13 ZC3H7A UTRN ASH1L NRF1 ASCC2 NPRL2 PIGX GALT MPPE1 THOC5 ANAPC16 ANKLE1 YWHAE ABHD16A SLC25A36 FAM168A TAPT1 CCNDBP1 HLA-F ZNF468 GTF2A2 MTHFSD ERBIN NFYB LMBRD1 NACA MVD RBM39 ORAI3 NSDHL TMEM43 PDSS1 IDNK PLXNC1 CREBBP CHUK EIF6 USP28 UBA3 ELK1 WASF1 GATD1 SURF4 FYN MBD1 SLC20A2 CCDC57 SPIN1 APP AHDC1 USP42 UBQLN4 MAN2A2 UNG NAP1L4 BCL9L FAM91A1 RAPGEF1 CYRIB PRPF40A NUP85 ZNF585A PTCD3 MTMR1 USP15 NNT RBM38 QSOX2 C6orf136 POMZP3 SYMPK TARDBP TRIO METTL13 WRN RREB1 FOXP4 PCSK7 CRYL1 COX20 TMEM8B NSD3 PRP4K CD22 PLCB3 PPP6R3 ANXA11 RWDD3 NFYC CEP89 MIS12 LDAF1 UBE2F ATP5MC2 EIF3I ZCCHC10 PIGQ ZNF202 PLEKHA1 NGDN LSM7 TMEM175 OSGEP TEP1 YAF2 GRAMD4 S100A13 UNK OTUD5 MANBA SMNDC1 SNAPC5 TMTC4 SUDS3 PPTC7 SIK3 RPS6KA1 MSL3 CYTH1 SLAIN1 SLC25A20 UVSSA PRKX PPP2CA ENTR1 PECAM1 CEP350 TNRC6C CD99L2 MDN1 ILKAP NDE1 SIN3A ANKRD44 PABPC4 UPP1 DIP2B SBF2 OGA ZBTB1 ZMYM3 THYN1 STARD9 PRKRA HBS1L CDC16 MADD EEF1AKMT2 ATXN7 ZNF346 ZNF195 SMC2 SEC14L1 HAUS1 DLG1 NFE2L1 UBL7 API5 MORF4L2 EWSR1 GSAP ZNF708 ACTN4 REXO2 MON2 POLG2 ZNF566 PRKCI ELOVL5 KRABD5 REPS1 NUDT13 DGKD ACTR10 XRN1 MFF TAS2R14 POGZ SUMF2 RUBCN ANKZF1 SFXN5 TMEM183A MTRFR BAZ2A ALG2 BAZ2B SEC23B PPP1R3E POLR2D PACS1 RAB5IF ZNF133 ODF2L METTL23 ZCCHC4 IFRD1 ST3GAL5 EPB41 SMC6 PTTG1IP TRMU ABHD5 GORASP1 YWHAH GCSAM ARFIP1 CHD4 E2F4 DENND5A BUB1B HEXD HAUS3 PLEKHM2 BBIP1 UFC1 ZSWIM7 SF1 ARMC8 TCEAL8 TOR1AIP1 GOLGB1 IL2RG PDCD6 VMA21 SETD3 ANTKMT ZNF714 NIPBL ALG13 ZEB1 PSME3IP1 DDB1 CARM1 NDUFV1 COG3 ATP6V0B CCT7 PAXBP1 EPB41L2 RAB3GAP2 RMND5B HAUS7 TTC3 CNOT8 TFIP11 NBPF11 MARK3 CHPT1 HMGXB4 VAPA VEZT ZRANB3 PDLIM7 MAPK8 NDUFA5 PPHLN1 TRDMT1 LSM14B STRADA PPP2R2D DNMT1 VPS50 COG1 FUBP3 MAP2K3 CEP170 MRPL16 ADAM17 BRWD1 HYCC2 TXNRD1 KIAA1191 TUT7 CAPN10 TRANK1 TMEM260 WDR90 INTS8 CSPP1 LAMTOR5 PPP2R2A TENT2 TELO2 LYRM1 CDADC1 L3MBTL1 TMEM164 EIF4A2 MCUR1 RFX5 ITGB3BP UBAP2L HPS4 KIN MPZL1 FAM221A SPECC1 ANXA4 DNHD1 VPS8 SCMH1 MRPL21 MEF2C ZFX CLIP2 ZNF655 ARRB2 MACF1 AP1S2 EIF4A1 RIC8B RUFY1 NAGPA LGALS9 ZMIZ2 TRMT61B AMOT PRRC2B HLA-DMA NANS RBBP8 NCOA1 PHYKPL TIA1 CUL5 RCN1 USF2 HMGB1 CLCC1 ZNF740 PARP2 ZNF107 ITGB1 POFUT2 DUSP3 THUMPD3 COPS8 FBRS ZNF207 WDR73 CHCHD7 RFX1 PHIP SON PAN3 PPFIBP1 SMYD5 LILRB2 EZH2 MOV10 EHBP1L1 RNH1 OGFOD3 CTDSPL2 VPS29 OGDH BRD10 RHNO1 NPTN AGPAT5 ATG13 BTN2A1 IFT22 PIP5K1B PUM1 N4BP2L1 NASP ARHGAP25 TSR2 TRMT10A PTP4A2 SAE1 APOLD1 CCDC9 PLEKHG1 HECTD1 CHD6 RFC1 RECK NUMA1 KMT2A HMBOX1 HCFC1 C12orf43 ZFYVE16 HCLS1 ZC3H14 TRMT1 GLRX3 LONRF1 PAM CLN5 SP100 ZMYM2 TFDP2 TM2D1 MANBAL DUS4L NUP107 SMAD2 ITGB1BP1 ZNF146 GTF2I AXIN1 RASSF5 PRIMPOL LCORL GAB2 ALG6 ZGRF1 TBCK SETD7 RPS15 TCP11L2 PAFAH1B2 STAU2 MGRN1 PPFIA1 C2CD3 DCAF8 ZNF789 DRG1 RPGR MYL12A CEP295 USP9X IDE METAP1 VOPP1 NUP160 LRRC37B UTP25 SECISBP2 COX7B KNL1 GTF2H1 SAR1A ARNT LBHD1 DCAF16 INPP5F GLA IPO8 COG5 DUS3L CARHSP1 FLOT2 PKM CPLANE1 FAM53C PCNT PPIA SLC37A1 NDUFB2 TCTN3 ZFYVE26 ZNF417 ATL2 VPS33B CCDC66 DGUOK IPPK FANCA GSTZ1 SHFL TMEM135 TLR2 SUPT6H WIPF1 EPS15 VMP1 RPS19 PLSCR3 APBB3 MPHOSPH9 GABPB1 TBC1D17 UBN1 TRMT2B CD44 NUDCD3 TCFL5 GOLGA4 B4GALT3 ARL5A CDK5RAP2 CLTB TRIM33 EXOSC10 TRIP11 NUCLEOLIN TAB2 TMEM259 LSM14A RASA1 SKIC3 CIRBP NCSTN POLR1C ZFAND6 TFEB CIB1 LONP1 CPEB4 CAST ATG4B NOP56 USP10 COPS7B CRCP PSMC6 RGL4 CCND3 CHD8 DNAAF5 CEP70 TBC1D15 ADAT1 SUSD1 KIAA0586 TMEM131 CSGALNACT1 HDAC7 LTBP3 TCOF1 WDPCP IDI1 WDR70 GALE POGLUT3 ZNF211 SGMS1 DICER1 PDIA3 RASGRP2 CLDN15 NAA25 TRIM26 ZNF333 CIT NFXL1 LANCL2 DNAAF2 UBE2G1 BIN3 CYRIA ZNF18 ATG7 SEC24D CDK11B NUP155 ORC4 POLR2J3 ELMOD3 RDH13 SLC12A6 DTNBP1 TFPT USP3 XPO1 TLE4 ZFP62 ACBD5 SATB1 MRPL2 POLR3F NDUFAF5 RAB11FIP4 NISCH TNRC18 SRSF3 CPD DOK2 MICOS10-NBL1 TARS2 IL10RA SRPK1 USP38 CLCN6 THUMPD2 YTHDF3 ELOC OS9 ORC5 PUF60 MFGE8 MTHFD1 U2SURP ATRX UBE2D2 STAT2 SPINDOC CNDP2 FIP1L1 SH3YL1 MED17 HSPH1 POLR3C HIPK1 ATR MX2 ZBTB17 GOSR2 TMEM161B PPM1K AMPD2 ARPC4 C1orf52 HM13 TSSC4 MTERF4 HFE FAM20B POLR1H ZNF530 NFKBIZ TRIM14 SLC5A6 SMG7 ING5 ATG2B CS ADCK1 SEC24B ACTL6A ALG11 RUFY3 RPS3A LRRC23 TRMT11 MBTPS1 SIRAL1 ZC3HC1 HK2 SETMAR ZBTB25 UBA5 BRCA1 ATP6V1B2 CTSL NTAN1 PHF7 PGM3 RMND1 XPO4 SOS2 ITGA5 GRAP BEX4 PRDM15 DOCK11 PXN CDC27 EPS15L1 PIKFYVE PPRC1 RWDD1 PLXND1 PITPNM2 PRDM10 RPUSD4 CCT4 ZNF786 FAIM ZNF10 ECT2 ARPP19 CCNL1 SEC61A2 UBXN11 LONP2 MX1 PIK3C2A ZNF707 WASHC2C POLR3H PYM1 WDSUB1 UBE2G2 CD53 ALDH5A1 DNAJC13 TNFAIP8 ATP1A1 PLA2G6 DDR1 TRIM5 PTRH2 EDRF1 TUBGCP4 SESTD1 ABLIM1 IL15RA MAGOHB KAT2B GPD1L KLHL2 GPR137 HDAC5 NF1 WDR11 RMP64 TMEM11 RBL1 BTBD10 DNAJC27 CTSB NARF G6PD ARCN1 ADSL GUF1 NBPF8 RAD52 SSBP2 NRDC PCNX4 PICK1 WDR74 DONSON KLHL42 PPIP5K2 MAST3 PIAS2 SNIP1 ARAP1 ZFP2 CCDC14 NAA20 ZNF280D HERC1 MOB4 TPP2 LTN1 TLK1 ZNF23 NEURL4 STAT4 LIG4 ABCA7 RFC2 TRAPPC2 TMUB2 GEN1 XRRA1 TBP OXCT1 MRPL32 LRIF1 NEK7 CEP78 ITPRID2 TESK2 MAPKAP1 NIPA2 ATAD3B TRMO ASNS RCSD1 SH2D3C ACAD10 RAPGEF6 CNTROB HNRNPR GOLGA3 EIF4E DPF2 SCML4 DCLRE1C ZNF814 RNF38 INPP5K PCM1 TTC27 GKAP1 CWF19L2 STRBP LGALS8 ELF2 CYFIP1 MYO15B KPNA5 PHC3 ZCCHC17 ZNF862 HINFP TMEM165 RPS15A NCOR2 TMEM62 NOL11 KPNA1 HUS1 MPC1 BLTP1 TWF1 TRNAU1AP JMJD7 PLPP5 LMO7 PSMA1 MTMR10 WDR59 BANF1 GHRL ZNF143 SREK1IP1 RPL26 TNIP2 TMEM18 SPPL2A RNF19A CSNK1E BRD7 FAAP20 GET1 CRYZ MEI1 RBM5 MRTO4 RHBDD1 ABCA1 RFFL ZZEF1 ATXN2L DNASE1 ETS2 RELB LYRM9 RBM25 POU2F1 PRDM4 SIPA1 RNPS1 APBB1IP LETMD1 HNRNPA3 SIPA1L1 DCAF13 SEC22C SPG7 RANBP10 PGM2 AIMP2 TIAL1 SERPINB1 PCNX1 HDAC10 ATP7A AKAP13 COP1 DNAJB4 RABGGTB TBL1XR1 TYK2 ESPL1 FANCM CDK16 SLC66A2 RAD51D STIM2 RASGRP1 NDFIP1 PROSER1 VIPAS39 IKZF1 REL SDAD1 SAXO4 MXD4 UBR5 SMG5 CREB1 RAB11FIP5 AFF3 SENP2 PDCD6IP TBC1D13 ARIH2 SLC71A1 NEDD1 PSMD12 NDUFV3 RABL3 NDRG1 KPNB1 TTC13 DPY19L3 SRP72 VPS35 MDM4 CLIP1 TP53I11 POLR3A GLS PSMC5 CATSPER2 SAMD4B HARS2 TM2D3 SIRT1 RFT1 USP25 UVRAG PSMB3 PBRM1 ANKRD13A RAB11FIP1 ZNF337 KBTBD3 HRAS MRPL1 ZBTB43 AP2B1 ATG4A CISD1 UQCC6 SPTLC1 STAC3 MYO18A VCL DDX59 CLINT1 ZNF706 ZNF100 NAB2 ZNF611 TASOR2 CACTIN ZNF326 DNM1L SPATS2 PMS1 RNMT BLOC1S5 ZNF232 XPNPEP1 SRF MAP4K2 ZNF587B RBM12B WBP1 DDX50 TM9SF4 ATOSA DPAGT1 RSRC2 CASD1 UROS USP48 MESD FAM193B GTPBP10 GPC2 TOM1 SLC25A17 PPP4R1 RPP30 MED23 PSME4 RTTN RIPK2 RPP14 ATXN3 ADA TOP2B MGME1 TSLIG1 ZDHHC20 PABIR2 ELK3 CC2D1B JUP DGKZ PHKB TMEM181 HDHD2 NAA38 TBC1D14 ARAP2 DNAJC7 RARS2 CLHC1 MRE11 MROH1 TNPO3 RAB11FIP3 NUP214 CDAN1 RNASEH2C SMC4 YBX3 TBC1D4 PIK3AP1 SLC67A2 SCAI GIT1 CDCA7 RNF181 RIC1 MRPL48 PRMT2 FAM219B SDHAF2 CHKA PDCD10 COG7 NUP58 BRIP1 SDCBP ST6GAL1 ATP5PF ZSCAN25 SUB1 MFSD1 ZNF317 LAIR1 CMIP LY9 BROX ATF2 CHD2 SNRPA1 SIN3B CHAF1B NT5C2 HNRNPD GPCPD1 SH3TC1 TTYH3 PAPOLG CYBC1 CNIH4 PCMTD2 TEPSIN STRN4 WDR54 LCK ARHGAP27 CALU TUSC2 ARHGEF2 EPM2A RAD1 IGHMBP2 WDR47 TBC1D23 ARPC3 KRTCAP3 DDX27 STRAP RPL17 ZNF410 MAN2C1 MLLT10 TRA2A IRF1 HDAC8 CSNK1A1 YPEL5 SRSF1 CABIN1 TMEM230 TASP1 KHDC4 CELF1 NAA16 ISG20 ZNF528 CENPC PCMTD1 ZNF142 CAPRIN2 PHF20L1 CBLB ZFAND2B HNRNPH1 RPL21 FRS2 RAD51C TSPOAP1 MYG1 FOXRED1 KIAA0319L TARBP1 KCTD20 ASCC1 BIRC6 POLB HECTD4 CCNL2 KARS1 FAM111A DENND10 BTG3 NKTR CENPA TAF1D AGTRAP CCDC50 ZNF160 FZR1 CMC2 HNRNPUL2 PFKM B4GALT4 HYCC1 RPS6KB1 PISD RHOC LPP NSD1 TMEM69 DRAM1 P3H1 LPIN1 CTNS NRIP1 ZNF778 ZNF263 PPP1R37 GIT2 DEXI ZNF875 ADPRS IFT20 DIS3L2 STAG2 B3GAT3 BAG1 ZNF268 KIF21B WDR75 HSPA14 STAU1 IP6K2 ADNP STX7 CARD8 DAZAP1 FUT8 SCYL3 CIAO3 TSEN15 PIGA SENP5 DCUN1D4 MT1X UBE2J2 RSL24D1 RB1CC1 FAM209A FNIP1 SLC52A2 HPS1 GFM1 SPNS1 TBC1D2B USPL1 BOD1L1 TRAIP TP53BP1 SCAP CTPS1 SPOP PRKCQ DNM2 EIF3H SCP2 DLST TMEM263 NGLY1 MIMS1 FBXW11 PICALM SLC38A1 DOP1B ANKRD36 GORASP2 YIPF4 HSPA9 TMCO6 RERE UBR1 CARS1 BCL11A TM7SF3 HACL1 FMNL1 ATP9B ZKSCAN8 PATL1 UHRF2 MAP7D1 CNOT9 TMEM39A IFT27 PDPR ALKBH3 TOP2A VPS13B VCPKMT DDX5 ELMO2 E2F6 OPN3 NOL10 PTK2B KIF2A FLVCR1 SDF2 NAA60 BCR FANCI GBF1 CSF2RB RBM10 RNF216 ACSF3 PRELID2 HIPK3 CNOT6 ANKRD26 GPS1 UBP1 CCAR2 PIP5K1A URI1 POLA1 MTCH1 CHSY1 SPG21 ATF7IP2 IGF2R ABHD2 ABCD4 PTPRA RBM6 KIAA0753 ULK1 MYO9A TRPV2 RBM4B TRAF4 ZNF3 BAG6 PXK DMTF1 SLC25A30 ESYT1 DDHD2 UBE2I LMBR1 NSD2 PHF11 KIF13B BRCA2 CYP2R1 ATE1 OBSCN TTC24 MAEA SREBF2 TCF20 CALM1 ZNF136 DCTD ZSCAN2 LAPTM5 HPS5 CHEK2 PRPF8 NUCB2 WDR41 PYGM CSNK2A1 AKT2 GLT8D1 FTSJ3 TMEM106B SPECC1L RTN3 NET1 CMC1 FASTKD3 SUCLA2 RRN3 KCNAB2 SREK1 P2RX4 NPEPPS RNF34 SRP9 NUP50 IFT88 TAB3 BTN3A2 CHMP7 EIF4E2 PCIF1 ATG2A LARP7 MTFR1L SEC31A FBXO38 CAMTA1 LRRC28 PRCD WDR62 SHF ANAPC15 NDC80 TXNL1 TSPAN14 NCAPD3 RAD51AP1 CCDC91 PSME3 DHX40 RALGAPA2 RPAIN TRAF3IP3 ME2 DPH7 ENKD1 CPNE1 PPM1A KIF1B GTF3A SUMO1 MPV17 ADGRE5 NPIPA1 CCNT2 AZIN1 MTMR3 SUCO HCK ALDOA XPC DLGAP4 TC2N YWHAZ TIMM8A GINS2 KRIT1 ANAPC10 ADIPOR1 ZNF383 PLA2G4B LDLR ATP5F1A RFX3 TMEM63A ABHD12 FCMR DXO PIGT STK24 STK40 ARHGAP21 ZNF615 TCF7 XRCC3 ZNF345 RNPEPL1 BKGD OCIAD1 SRBD1 TUFM ARMC10 NFKB1 SPOPL CCDC7 BTN3A1 HADH BCAS4 MAP3K4 CSK ATG4D FMR1 TASOR TYW5 TCERG1 DEDD ATG9A LRR1 ZNF106 SLC25A26 EMSY PATL2 MZB1 SLC11A2 PRRC2C PDE8A EIF4G1 TULP4 COA1 TUG1 ZDHHC11 UTP18 INO80C ITGA6 MTERF3 DBF4B BRD8 ZNF586 TUT4 SP140 GRID2IP UQCRC2 TCEAL1 PUS1 WDR20 BPTF METTL22 PCYT1A TEX22 MRRF TIMCC ZC3H11A CCDC78 DDX39B EIF4G2 MYL6 NTAQ1 G6PC3 CCP110 LRBA SLC38A2 XPA KIFBP CYLD GABPB2 NBPF12 CHORDC1 ILF3 MDC1 ZNF664 TCF12 RNASEK PEX5 KLC1 NDUFAF6 MARF1 RCOR3 SNX5 UCP2 SYNRG MCCC1 ZNF83 RAN ANXA2 ALKBH6 ARPC2 SLC16A4 CYB5R4 KLHL20 RBM4 MYB SLC7A6 EPG5 DOCK8 SCAF11 SLC68A1 PMS2 CCDC138 CPSF6 METTL26 ARID2 CEP250 RIF1 ACIN1 DTYMK CCAR1 MRNIP ZNF177 CBR4 ACVR1B DOP1A DHX30 DRC8 GBE1 CCDC146 JMJD1C CDK17 LARP4 TMBIM6 BABAM2 TAF5L PFKL VRK3 NUTF2 ARL11 NXPE3 GANC CANX SEH1L KDM2A CUL4B PALM2AKAP2 TRA2B MTIF3 CDK10 ENTPD4 HEATR6 ARVCF MMP24OS DEPDC5 INO80E ZNF497 UBAP2 DMXL1 MEF2A ZNF140 CCDC90B BDP1 ATG3 ZNF84 UBE3A SLC35E2B NAT10 RBM33 PI4KB PARP8 GABARAPL1 BRMS1L GSE1 MLX SLC35D1 NLRP1 CA5B ARB2A HSD17B4 YLPM1 NPIPB4 MRPL58 OGFOD2 PSTK PRPSAP2 CEP192 POR PTBP1 TNIP1 ZNF43 KIDINS220 GFM2 CEP57L1 ERCC8 HOOK3 USP33 ARHGDIB C1D MAPK3 RUBCNL UQCRC1 MAN1A1 ANKRD10 ELP2 SEC16A CAPN7 KDM7A LGMN KDM6A NT5C SYNE1 CTR9 CARS2 DENND4B KCTD6 HSDL2 FAM114A2 OSBPL2 ZMYM5 SH3BP5 ATG12 SNX13 PASK YME1L1 VTI1B FOXK2 RPL7L1 PRKAR1A SRSF11 PLSCR1 HNRNPA2B1 AHCTF1 FAM13B UBE4B SMIM7 SOAT1 ALG8 SLC4A7 KRABD4 RALA LUC7L3 MYO5A RAB9A GOLT1B NR2C2 GCN1 RPS3 CERS5 FOXJ3 P2RY10 ATP6V0D1 DPH3 KANSL2 PORCN CORO7 EIF2B4 ADIPOR2 CASK C1orf159 MAP2K7 NUP88 FUBP1 UBQLN1 SMAP1 ZNG1B TOGARAM1 CLASP1 IFI16 FXR2 ATP2C1 FAM228B MRPS6 UBAC2 PPP3CA TMC6 TAMM41 GRK6 CNTRL FGD3 RRBP1 NUDT14 RBM18 SLC35A3 SPAG5 HIBCH BCLAF3 WNK1 PPIL3 USP24 RPL18A PTPN2 GTPBP1 SNRPN PUM2 DHODH WDR36 CEP63 MMS19 CAAP1 SIDT1 AKNA MTOR WDTC1 EEF1D CYP20A1 HMGN1 STARD3NL SP2 PINX1 SKP1 KNTC1 GNAS PIGG ALMS1 ATP5MF PELP1 ECSIT CBY1 RPS6KC1 STX16 TMEM9B FANCD2 GPR160 REV3L ZNHIT1 RANBP2 INF2 UTP4 PITPNB ZCRB1 ERICH1 GGA3 CERS2 UBE2D3 POC5 TIMM17B ATRIP PPP1R7 CDS2 IL1B CPSF7 ZMIZ1 NEDD9 TRIM69 ANP32A TIMM50 PDLIM2 CFAP119 SRSF7 BLOC1S6 RBM41 NADSYN1 DUSP22 CTC1 TSEN2 UBR4 ANKS3 MAP3K3 CENPV BECN1 RNF111 COA4 PM20D2 RPS27L CUL7 P2RX1 GPATCH8 C5orf24 DTWD1 HYPK LRP8 FBRSL1 IL6ST SPHK2 REEP5 SLC25A3 TIAM2 TOP6BL DCP2 STRN3 DHRS4L2 BLTP2 MCM9 RNF167 WDR77 TAPBP CD6 MLXIP PNKP HDAC9 LRCH3 PPP6R2 HNRNPM CCNB1IP1 DCAF4 MIX23 PHKG2 KATNIP LAT2 IMMP1L TTC7A FGFR1 CSE1L RNF14 SBNO2 MYCBP2 DPP8 USP12 RUVBL1 RBBP7 ATPAF2 RTN4 PPP2R5C MOB1B TAF2 PHPT1 MEMO1 TTC21A TMCC1 SMARCC2 OCIAD2 SLC25A14 TMEM150A ACSL3 MAST2 AUTS2 KSR1 EDEM2 CLCN3 ESCO1 FAM76B DDX11 SKP2 STAG1 ZBED11 HLA-DOB CHD1 TYW1 GPD2 ZNF561 CHD1L TCP1 KYAT3 LILRA2 UPRT LUC7L2 FNTB MBNL2 GNG2 DIABLO SAP130 MBNL1 GORAB IL18BP PYHIN1 PRKCD AP2M1 ZDHHC24 CCDC88C PDIK1L FBXL3 GLYR1 ARHGEF3 ACAP2 PRRC2A PDZD8 DSE LPAR2 CNOT1 PRDM2 ST7L TRIM68 TMEM126B RSKR VRK1 RCBTB2 ABHD3 IVNS1ABP TMBIM4 PDIA6 PDCD4 WIPI2 UBA1 ZNF839 MAP4K3 FLAD1 COPB2 KIF9 RELA THRAP3 USP8 SPATA13 DNTTIP1 NMRK1 LEF1 KLHL7 NR4A1 SUN2 RIPOR1 LCLAT1 ANKRD36C PHF21A LARP1B ZC3H18 LMNTD2 NAP1L1 GCC2 GALNT7 RO60 SUGP2 ODR4 KLHL5 DYRK1A TPM4 ACOX1 MLH1 CHD9 PILRA SIRT7 RFWD3 PRH1 TANGO2 LAS1L CYCS ZNF430 ATXN7L2 NOL9 ARFGAP2 GAA OTUD3 ZDHHC6 MEGF6 GSDMB CASS4 DDX42 TRIM23 ZCCHC7 TSC1 ARHGAP17 KANSL3 ZNF446 ZNF138 EAF2 NEMP1 MMS22L ITPR1 SEC24C GNL3 FERRY3 CRLS1 MUTYH LTO1 YTHDC2 SDR39U1 YWHAB TMEM50B CENATAC SERGEF ANKRD33B DAGLB CHFR PPP4C SLTM KDSR ERMARD DECR1 GK ANKMY1 TBK1 PTK2 NFIC ATP5MJ RAB5C NUDT9 GMFG CCNK GTF3C2 CASP8 COPB1 HROB ZNF254 OTUD6B KMT5B ZNF362 OPA1 NUP210 BCKDK FAM107B SELENOT ABCC5 GUSB ERMAP VPS13C PARP6 LMBR1L IQCB1 OARD1 KIF5B ZNF766 RABL2B PRC1 SMPD4 FDFT1 KMT2E SS18L1 WASHC3 FRYL PAQR3 NR2C1 LAX1 HUWE1 ZDHHC16 CAMK2G TSC22D2 SLC9A8 EXO5 CDC42 IL7R FGGY PDK1 FN3KRP NHERF1 SAMD9L IRF9 RTKN GGA1 MSL1 RANBP3 PMM2 IDH3A RPA2 EEIG1 APOL3 SERF2 MAPK9 KAT6A SNAP23 E2F5 ZNG1A GUK1 EIF4H PARP11 RBM23 GPR132 ASAH1 PPP1R13B P4HA1 SUZ12 IDS XPO7 GALNT14 ACSS1 FNDC3A UNKL NEIL1 CCT8 RPS6KA3 DDX17 EED SLC43A2 TRAPPC10 PITRM1 ACTR8 IRAK4 IFNGR2 DGLUCY SART3 MITD1 NRL FNBP4 ADRM1 CREM TBC1D5 TTC38 CKAP5 TMEM41A RELCH NCK2 SLC35F5 CLK4 CBFB TMEM87B PCNX2 CLOCK SCAPER WWP1 IMPA1 SLMAP PSPC1 UBA2 SMG1 POM121 BLM SENP6 SACM1L IPO11 RELT YY1 TBCEL NAT1 SFXN1 BANP ALG9 UXS1 SHOC2 WASHC4 DCTN6 LRIG1 YIPF1 NPHP3 LMF1 SNX16 DNAJB14 SZT2 KMT2B AUH NFKB2 DMXL2 STING1 GRK3 GEMIN8 PPP1R12A TNRC6B AGK DDX3X COASY EIF3M CDK5RAP1 RHOH SMARCA5 SLC38A9 ATP8A1 INTS12 MICOS10 DCUN1D2 GUCD1 RPS6KA5 RXRB LAMTOR3 PRMT3 FLYWCH1 POLDIP3 RNF41 ZNF506 SHC1 CCM2 IL4R PTPA MRPL55 S100PBP IARS1 ARHGAP19 ZNF85 PHF12 SEMA7A RCC1 PALS1 CRELD1 LRPPRC TMEM129 EXOC3 ZNF589 ITCH PCBP2 TRPM7 PRKAG1 ANKHD1-EIF4EBP3 NAB1 C5orf15 FBXL12 UGP2 SRPK2 CHEK1 CD46 PRUNE1 CDK12 UMAD1 CEP135 BDH1 NUP188 ZNF44 NUBP2 CHPF2 ABTB3 TRIT1 APAF1 NELFA G3BP2 PANK4 SDCCAG8 FCGRT POLG VPS11 ZNF518B DNAJC10 SCFD1 COQ2 UBE3B ACAT1 NXF1 SEPSECS EVI5 CCDC18 PHF20 THTPA RAP1B MRPS11 MTRF1L TXNDC11 RBM14 FYRD1 RGS14 ZNF420 NCOR1 TBCE LDHA RALGAPB ASPSCR1 SRRM1 ZSWIM8 SCYL2 LNPK SH3GLB1 PSEN1 ARHGEF7 NOP58 FASTK NOP16 MECP2 ZNF608 LTAP1 USP14 TMEM63B FPGS MPHOSPH6 ZFP90 HDLBP NADK SFMBT1 SMCHD1 RPRD1A OSBPL9 SNU13 BRD4 ENTPD6 KRABD2 PIAS1 CIDEB FLT3 MTMR14 FAM3C FOXP1 MPP1 TXNL4A CRELD2 POC1B PABPC1L GAK TAF11 TRAK2 KLHL12 NUP54 DEDD2 HIRA KDM1B EOLA2 HYOU1 ELK4 TSPYL2 LAMP2 MICALL1 ATAD5 COPS5 JMJD7-PLA2G4B DDX21 PNISR POLQ LBR PBXIP1 PGAP2 TOP3B PYROXD1 SGK3 TP53BP2 RNASEH2B SEL1L PSMD1 IZUMO4 SYNJ1 IST1 ZBTB21 GATAD2A ERI1 LRRFIP2
